Paper: PMC5929557
Gene lists read by software from the paper's tables and supplementary files (Rummagene). Names were converted to human gene symbols, whatever the organism studied; row order is not kept.

Column: pone.0196588.s003.docx-0-Target_Gene
Caption: ensemble approach, 62 (68%) siRNAs could be correctly predicted by more than one tool (**S1 Table**)  Results of siRNA design module case study.Each row corresponds to one of the 90 siRNAs considered as test dataset. Columns from left to right correspond to target gene name, the MIT/ICBP siRNA Database ID for the siRNA, Target sequence for siRNA, experimentally measured mRNA knockdown efficiency, experimentally measured protein knockdown efficiency, target sequence position for siRNA, list of tools correctly predicted the corresponding siRNA, tool count, hyperlink to result and hyperlink to gene sequence. The row corresponding to gene RBX1 is described in the main text. The entire result can be browsed at http://fusionhub.persistent.co.in/sirna_usecase_result.html.(DOCX)  Click here for additional data file
Genes (58): CCND1, CXCR4, SRC, ITGB1, STAT1, MET, FGFR1, NAA10, RB1, SFN, RBX1, DHX9, CAV1, NME2, BAG1, GIPC1, TOP1, SMAD2, CDK4, EZR, BAG4, FMR1, PLK1, STAT3, ADAM8, GSK3B, AKT2, AKT3, ARHGEF12, CTNNB1, RHOA, YWHAZ, ANP32A, HPRT1, ASNS, KISS1, EGFR, HIF1A, ARHGDIB, CDH1, SOS1, HSP90AA1, HDAC1, TP53, NME1, CUL2, MAP2K1, PIK3C2A, ABCB1, RHOC, IGF2R, ABCC1, BAD, MAPK14, BRMS1, FH, BAG3, MMP1
